Paper: PMC8966512
Gene lists read by software from the paper's tables and supplementary files (Rummagene). Names were converted to human gene symbols, whatever the organism studied; row order is not kept.

Column: WJCO-13-168.nxml--Unnamed_0
Caption: as processes including embryogenesis, proliferation, cell differentiation and the regulation of cell death (Table **1**)  Selection of assumed target genes of β-cateninATOH1AXIN2BCL2BIRC5BMP4CCND1CDKN2ACDX1CDX2DKK1/4EPHB2/3HD5/6HEF1HES1JAG1JUNLGR5MDR1METMYCMYCBPNOTCH2SGK1SOX9YAP
Genes (21): ATOH1, AXIN2, BCL2, BIRC5, BMP4, CCND1, CDKN2A, CDX1, CDX2, HES1, JAG1, JUN, LGR5, MET, MYC, MYCBP, NEDD9, NOTCH2, SGK1, SOX9, YAP1
